Source: Rummagene, which extracts columns of genes from supplementary tables. Genes are given as human symbols even where the study used another organism, and not in the table's order.

Genes (10): GAPDH, GPX2, GPX3, CAT, CAV1, PDIA4, PDIA6, NQO1, ENO1, P4HB
Column: fendo-14-1270772.nxml--Unnamed_0
Caption: for biomarkers in LUAD were validated in five independent datasets obtained from GEO ( **Table 3**)  Survival prognosisCATCAV1ENO1GAPDHGPX2GPX3NQO1P4HBPDIA4PDIA6Ratio

Paper: PMC10634586
